Paper: PMC5127222
Gene lists read by software from the paper's tables and supplementary files (Rummagene). Names were converted to human gene symbols, whatever the organism studied; row order is not kept.

Column: ijn-11-5645.nxml--Matching_receptors
Caption: in Figure 2, thus their ligands, including (poly)saccharides (Table 1), vitamins (Table 2), antibodies (**Table 3**)  Summary of antibody-based active drug/gene delivery systems for HCC to enhance the targeting effectHAb18G/CD147CD147SM5-1 binding proteinEGFRVEGFCD44GRP78AF-20 antigenGlypican-3
Genes (5): EGFR BSG CD44 VEGFA HSPA5
